Source: Rummagene, which extracts columns of genes from supplementary tables. Genes are given as human symbols even where the study used another organism, and not in the table's order.

Genes (254): BPTF, CRX, CTCFL, DMBX1, DNMT1, DPRX, DUX4, DUXA, E2F5, EBF1, EBF2, EBF3, EBF4, EGR2, EGR3, EGR4, EHF, ELK1, ELK3, ELK4, ETV1, FERD3L, FEZF1, FEZF2, FOSL2, FOXA1, FOXA2, FOXA3, FOXB2, FOXG1, FOXN1, FOXN4, GFI1, GLI1, GLI2, GLI3, GLI4, GLIS1, GLIS2, GLIS3, GSC, GSC2, GTF3A, HAND1, IKZF1, IKZF2, IRF1, IRX6, JUN, JUNB, KLF10, KLF12, KLF13, KLF14, KLF15, KLF16, KLF17, KLF2, KLF3, KLF4, KLF5, KLF6, KLF7, KLF9, MAZ, MBD2, MSANTD3, MZF1, NFIA, NFIB, NFIC, NFIX, NFKB1, NFYA, OTX1, OTX2, PATZ1, PAX5, PAX6, PITX1, PITX2, PITX3, PLAGL1, PLAGL2, PPARG, PRDM5, PRDM9, RBAK, REL, REST, RFX6, RHOXF2, RHOXF2B, RREB1, SALL4, SMAD9, SP1, SP2, SP3, SP4, SP5, SP6, SP7, SP8, SP9, SREBF1, STAT6, TBX1, TBX15, TBX2, TBX20, TBX22, TBX3, TFAP2B, TFAP2C, TFAP2D, TFAP2E, TFDP1, TFDP2, TFDP3, THAP11, TPRX1, VDR, VEZF1, XPA, ZBTB12, ZBTB17, ZBTB48, ZBTB6, ZFP14, ZFP64, ZFP69B, ZFX, ZFY, ZIC4, ZIM2, ZNF100, ZNF101, ZNF124, ZNF132, ZNF174, ZNF18, ZNF180, ZNF182, ZNF2, ZNF202, ZNF213, ZNF23, ZNF235, ZNF25, ZNF260, ZNF264, ZNF267, ZNF28, ZNF281, ZNF282, ZNF283, ZNF287, ZNF30, ZNF300, ZNF302, ZNF304, ZNF311, ZNF320, ZNF324, ZNF333, ZNF341, ZNF35, ZNF37A, ZNF383, ZNF415, ZNF429, ZNF430, ZNF432, ZNF436, ZNF439, ZNF441, ZNF443, ZNF444, ZNF449, ZNF45, ZNF454, ZNF460, ZNF467, ZNF468, ZNF479, ZNF480, ZNF484, ZNF486, ZNF492, ZNF519, ZNF527, ZNF528, ZNF529, ZNF530, ZNF534, ZNF543, ZNF548, ZNF549, ZNF554, ZNF555, ZNF558, ZNF563, ZNF566, ZNF580, ZNF586, ZNF587, ZNF594, ZNF605, ZNF610, ZNF611, ZNF613, ZNF616, ZNF621, ZNF641, ZNF667, ZNF671, ZNF674, ZNF675, ZNF681, ZNF682, ZNF692, ZNF707, ZNF711, ZNF740, ZNF749, ZNF766, ZNF774, ZNF776, ZNF780A, ZNF782, ZNF783, ZNF785, ZNF786, ZNF787, ZNF791, ZNF792, ZNF793, ZNF805, ZNF808, ZNF816, ZNF821, ZNF860, ZNF875, ZNF880, ZNF98, ZSCAN1, ZSCAN16, ZSCAN22, ZSCAN30, ZSCAN4, ZSCAN5A, ZSCAN9, ZZZ3
Column: 41588_2026_2751_MOESM4_ESM.xlsx-Table_S17_-_Motifs_MHCII-Supplementary_Table_17_Motifs_identified_in_peaks_linked_with_MHC_class_II_genes

Genes (251): CTCF, CTCFL, CXXC1, DNMT1, E2F4, E2F6, E2F8, EBF2, EBF3, EBF4, EGR1, EGR2, EGR3, EGR4, ELK4, FEZF1, FEZF2, FIGLA, GABPA, GFI1, GFI1B, GLI2, GLI3, GLI4, GLIS1, GLIS2, GLIS3, GRHL1, GTF3A, HNF4A, HNF4G, IKZF2, INSM1, IRF1, IRF3, KLF1, KLF10, KLF11, KLF12, KLF13, KLF14, KLF15, KLF16, KLF17, KLF2, KLF4, KLF6, KLF7, KLF9, KMT2A, LYL1, MAZ, MBNL2, MTF1, MTF2, MZF1, NFATC1, NFATC4, NHLH1, NR1H3, NR1I2, OSR2, PATZ1, PBX2, PLAG1, PLAGL1, PPARA, PRDM1, PRDM5, PRDM9, RBAK, RBPJ, RBPJL, RFX1, RFX2, RFX3, RFX4, RFX6, RREB1, SALL4, SMAD9, SOX3, SP1, SP2, SP3, SP4, SP5, SP7, SP8, SP9, SPI1, SPIC, SPZ1, STAT2, TBX1, TCF4, TFDP1, TFDP2, TFDP3, THAP11, VDR, VEZF1, WT1, XPA, ZBTB17, ZBTB7B, ZFP14, ZFP28, ZFP41, ZFX, ZFY, ZIC1, ZIC3, ZIC4, ZIC5, ZIK1, ZIM2, ZKSCAN3, ZKSCAN5, ZNF10, ZNF100, ZNF101, ZNF124, ZNF132, ZNF16, ZNF180, ZNF181, ZNF182, ZNF189, ZNF19, ZNF197, ZNF200, ZNF202, ZNF205, ZNF212, ZNF213, ZNF224, ZNF23, ZNF257, ZNF260, ZNF263, ZNF267, ZNF28, ZNF281, ZNF282, ZNF283, ZNF30, ZNF300, ZNF304, ZNF311, ZNF320, ZNF324, ZNF329, ZNF333, ZNF335, ZNF337, ZNF341, ZNF350, ZNF37A, ZNF383, ZNF394, ZNF398, ZNF41, ZNF417, ZNF419, ZNF430, ZNF432, ZNF44, ZNF441, ZNF443, ZNF444, ZNF449, ZNF460, ZNF467, ZNF468, ZNF480, ZNF484, ZNF485, ZNF486, ZNF487, ZNF506, ZNF513, ZNF519, ZNF527, ZNF529, ZNF530, ZNF534, ZNF543, ZNF548, ZNF550, ZNF554, ZNF563, ZNF565, ZNF566, ZNF571, ZNF580, ZNF582, ZNF584, ZNF587, ZNF594, ZNF596, ZNF610, ZNF611, ZNF616, ZNF619, ZNF621, ZNF627, ZNF641, ZNF653, ZNF660, ZNF662, ZNF667, ZNF669, ZNF675, ZNF681, ZNF682, ZNF684, ZNF69, ZNF692, ZNF695, ZNF707, ZNF708, ZNF71, ZNF711, ZNF740, ZNF749, ZNF768, ZNF77, ZNF770, ZNF774, ZNF776, ZNF777, ZNF780A, ZNF784, ZNF786, ZNF787, ZNF790, ZNF791, ZNF792, ZNF808, ZNF816, ZNF823, ZNF84, ZNF860, ZNF875, ZNF880, ZNF93, ZSCAN1, ZSCAN22, ZSCAN30, ZSCAN5A
Column: 41588_2026_2751_MOESM4_ESM.xlsx-Table_S17_-_Motifs_MHCII-Unnamed_10

Genes (436): ARID5B, ARNT, ASCL2, ATF3, ATF4, BACH1, BACH2, BARHL1, BPTF, CREB3L4, CTCF, CTCFL, CXXC1, DDIT3, DNMT1, E2F4, E2F6, EBF1, EBF2, EBF3, EBF4, EGR1, EGR2, EGR3, EGR4, ELK4, ESR1, ESR2, ESRRA, ESRRG, ETV5, ETV6, FBXL19, FERD3L, FEZF1, FEZF2, FIGLA, FOS, FOSL1, FOSL2, FOXA1, FOXA2, FOXA3, FOXB2, FOXC2, FOXD1, FOXD3, FOXE1, FOXE3, FOXF1, FOXF2, FOXG1, FOXI1, FOXI2, FOXI3, FOXK1, FOXK2, FOXL1, FOXL2, FOXM1, FOXN1, FOXN4, FOXO3, FOXO4, FOXP1, FOXP2, FOXP4, FOXR1, FOXS1, GATA1, GATA2, GATA4, GATA5, GCM1, GLI2, GLI3, GLI4, GLIS1, GLIS2, GLIS3, GMEB1, GTF3A, HAND2, HHEX, HIC1, HIC2, HINFP, HMX1, IKZF2, IKZF3, INSM1, IRF1, IRF2, IRF5, IRX4, ISL1, ISL2, JDP2, JRKL, JUN, JUNB, JUND, KLF1, KLF10, KLF11, KLF12, KLF13, KLF14, KLF15, KLF16, KLF17, KLF2, KLF3, KLF4, KLF5, KLF6, KLF7, KLF8, KLF9, KMT2A, LEF1, LIN28A, LYL1, MAF, MAFA, MAFB, MAFK, MAZ, MBNL2, MESP1, MSANTD3, MXD1, MYNN, MYOD1, MYPOP, MYT1L, MZF1, NFAT5, NFATC2, NFATC3, NFATC4, NFE2, NFE2L2, NFE2L3, NHLH1, NR1H3, NR1H4, NR1I2, NR2C2, NR2F1, NR2F6, NRF1, NRL, OLIG3, OSR1, OSR2, PATZ1, PAX1, PAX2, PAX5, PAX6, PBX2, PBX3, PGR, PLAG1, PLAGL1, PPARA, PPARD, PRDM1, PRDM5, PRDM9, RARB, RARG, RBAK, RBPJ, RBPJL, RELA, RELB, REST, RFX7, RFX8, RORB, RREB1, RXRA, RXRB, RXRG, SALL4, SMAD4, SMAD9, SNAI1, SNAI2, SNAI3, SP1, SP2, SP3, SP4, SP5, SP7, SP8, SP9, SPI1, SPIB, SPZ1, SREBF1, SREBF2, ST18, STAT2, STAT3, STAT5B, STAT6, TBX2, TBX20, TCF12, TCF3, TCF4, TCF7, TCF7L1, TERF2, TFAP2A, TFAP2B, TFAP2C, TFAP2D, TFAP2E, TFDP1, TFDP2, TFDP3, TFEB, THAP11, TIGD2, TOPORS, TP53, TP73, USF2, VDR, VEZF1, WT1, XPA, YBX1, YBX2, YBX3, ZBTB1, ZBTB14, ZBTB17, ZBTB33, ZBTB43, ZBTB44, ZBTB48, ZBTB7A, ZBTB7B, ZBTB7C, ZEB1, ZEB2, ZFP1, ZFP28, ZFP41, ZFP64, ZFP69, ZFP69B, ZFP82, ZFX, ZFY, ZIC1, ZIC3, ZIC4, ZIC5, ZIK1, ZIM2, ZIM3, ZNF10, ZNF100, ZNF101, ZNF114, ZNF121, ZNF124, ZNF132, ZNF134, ZNF141, ZNF146, ZNF157, ZNF16, ZNF17, ZNF180, ZNF181, ZNF189, ZNF19, ZNF197, ZNF2, ZNF202, ZNF205, ZNF212, ZNF213, ZNF214, ZNF223, ZNF23, ZNF250, ZNF257, ZNF260, ZNF263, ZNF266, ZNF267, ZNF273, ZNF28, ZNF281, ZNF282, ZNF283, ZNF3, ZNF30, ZNF300, ZNF304, ZNF311, ZNF320, ZNF322, ZNF329, ZNF331, ZNF333, ZNF335, ZNF34, ZNF341, ZNF354B, ZNF37A, ZNF383, ZNF394, ZNF398, ZNF41, ZNF416, ZNF417, ZNF418, ZNF419, ZNF423, ZNF425, ZNF429, ZNF430, ZNF431, ZNF432, ZNF436, ZNF439, ZNF44, ZNF440, ZNF441, ZNF443, ZNF444, ZNF445, ZNF449, ZNF45, ZNF454, ZNF460, ZNF467, ZNF468, ZNF479, ZNF480, ZNF483, ZNF484, ZNF485, ZNF486, ZNF490, ZNF501, ZNF502, ZNF513, ZNF519, ZNF527, ZNF529, ZNF530, ZNF534, ZNF543, ZNF547, ZNF548, ZNF549, ZNF550, ZNF554, ZNF563, ZNF566, ZNF567, ZNF571, ZNF574, ZNF580, ZNF586, ZNF587, ZNF594, ZNF596, ZNF611, ZNF616, ZNF619, ZNF621, ZNF626, ZNF641, ZNF660, ZNF662, ZNF667, ZNF669, ZNF671, ZNF674, ZNF675, ZNF682, ZNF684, ZNF692, ZNF695, ZNF701, ZNF71, ZNF711, ZNF730, ZNF736, ZNF740, ZNF749, ZNF75A, ZNF76, ZNF764, ZNF765, ZNF768, ZNF774, ZNF776, ZNF778, ZNF780A, ZNF782, ZNF783, ZNF786, ZNF787, ZNF789, ZNF790, ZNF791, ZNF792, ZNF799, ZNF805, ZNF816, ZNF823, ZNF84, ZNF860, ZNF875, ZNF880, ZNF891, ZNF90, ZNF93, ZSCAN1, ZSCAN22, ZSCAN30, ZSCAN4, ZSCAN5C
Column: 41588_2026_2751_MOESM4_ESM.xlsx-Table_S17_-_Motifs_MHCII-Unnamed_20

Genes (50): AHNAK, AMMECR1, ANGPT1, APP, ARHGAP26, BUB1B, CACNB2, CDCA5, CENPE, COPS3, CORO1C, CRACD, CYGB, DNAJC6, E2F8, EIF2B3, FAM107B, FNDC3B, FOXM1, FRY, GATA2, HNRNPU, KDM6B, KIF20B, LEPROT, LMNB1, MCL1, MED12L, NAP1L4, NFE2L1, PDLIM1, PFKFB3, PHTF1, PITPNM2, PLXDC2, PSD3, RANBP10, RFX2, RRM2, SEL1L3, SGIP1, SLF1, SRGN, STK32B, STXBP5, UBR4, UHRF1, VIM, XPO1, ZBTB16
Column: 41588_2026_2751_MOESM4_ESM.xlsx-Table_S18_-_RFX2_Positive_Targe-Supplementary_Table_18_Genes_positively_regulated_by_RFX2_using_gene-peak_cis-association

Genes (52): ABR, AHNAK, AMMECR1, APP, ARHGAP26, CACNB2, CDCA5, CENPE, COPS3, CORO1C, CRACD, CYGB, DDX1, DNAJC6, E2F8, EIF2B3, FAM107B, FNDC3B, FOXM1, FRY, GATA2, HNRNPU, KDM6B, KIF20B, LEPROT, LMNB1, MCL1, MED12L, METAP2, MPO, NAP1L4, NBAS, NFE2L1, PDLIM1, PFKFB3, PHTF1, PITPNM2, PSD3, RANBP10, RFX3, RRM2, SEL1L3, SGIP1, SLF1, SRGN, STK32B, STXBP5, TXNRD1, UBR4, UHRF1, VIM, XPO1
Column: 41588_2026_2751_MOESM4_ESM.xlsx-Table_S18_-_RFX3_Positive_Targe-Supplementary_Table_18_Genes_positively_regulated_by_RFX3_using_gene-peak_cis-association

Genes (1019): A4GALT, ABCA1, ABCB1, ABCC4, ABCG1, ABHD17C, ABHD3, ABR, ABTB2, ABTB3, ACSL4, ACSM3, ACTB, ACTG1, ACTN1, ADAM19, ADAM28, ADCY9, ADGRE2, ADGRE5, AFF3, AHCYL2, AHNAK, AHR, AHRR, AHSP, AIG1, AKAP12, AKAP13, AKAP6, ALCAM, ALDH2, ALOX5, ALOX5AP, AMMECR1, ANKH, ANKRD6, ANLN, ANP32E, ANTXR2, ANXA1, ANXA2, AOAH, AP1S3, APBA1, APOC1, APOLD1, APP, AREG, ARHGAP10, ARHGAP11A, ARHGAP11B, ARHGAP21, ARHGAP25, ARHGAP26, ARHGAP31, ARHGAP32, ARHGAP42, ARID5B, ARL15, ARL4C, ARL6IP1, ARSI, ASAP1, ASF1B, ASPM, ATAD2, ATAD5, ATF3, ATF7IP2, ATP10A, ATP10D, ATP11A, ATP2B1, ATP2C1, ATP5IF1, ATP5MC1, ATP5MC3, ATP8B4, AURKB, AUTS2, AXL, AZU1, BACH2, BAHCC1, BANK1, BARD1, BASP1, BCAR3, BCL2, BHLHE40, BID, BIRC5, BLM, BLVRB, BMP2K, BMP6, BOLA3, BRCA1, BRCA2, BRIP1, BTG2, BUB1, BUB1B, C11orf96, C12orf75, C1QBP, CA2, CABLES1, CACNA2D3, CACNB4, CACYBP, CADM1, CALCRL, CALM2, CALR, CAMK1D, CAMK2D, CAMKMT, CARD11, CARMIL1, CASK, CAST, CAT, CCDC112, CCDC150, CCDC200, CCDC50, CCNA2, CCNB1, CCNB2, CCND3, CCNE2, CCSER1, CCT5, CCT6A, CD36, CD44, CD48, CD52, CD63, CD69, CD74, CD79B, CD83, CD86, CD9, CDC20, CDC25C, CDC42BPA, CDC42BPB, CDC45, CDC6, CDCA2, CDCA3, CDCA4, CDCA5, CDCA8, CDK1, CDK4, CDKN1A, CDKN2D, CDKN3, CDR2, CDS1, CDT1, CEBPA, CEBPB, CEBPD, CELF2, CENPA, CENPE, CENPF, CENPH, CENPK, CENPM, CENPN, CENPP, CENPU, CENPW, CENPX, CEP128, CEP152, CEP55, CES1, CFD, CHAF1A, CHEK1, CHRM3, CHST11, CIB2, CIITA, CIP2A, CIT, CITED2, CITED4, CKAP2L, CKB, CKS1B, CKS2, CLEC10A, CLEC11A, CLEC12A, CLEC7A, CLECL1, CLSPN, COL23A1, COL24A1, CORO1A, COTL1, CPM, CPPED1, CPQ, CPVL, CRACD, CRADD, CREB5, CRIM1, CRIP1, CRYBG1, CSF2RA, CSF2RB, CSF3R, CSGALNACT1, CST3, CST7, CSTA, CTNNAL1, CTNNBL1, CTSG, CTSH, CTSZ, CXCL2, CXCL3, CXCL8, CXCR4, CYBA, CYBB, CYRIA, CYTH3, CYTH4, DAAM1, DACH1, DAD1, DAPP1, DCLK2, DDI2, DDIT4, DENND1A, DGKD, DHFR, DHRS3, DIAPH2, DIAPH3, DISC1, DIXDC1, DNA2, DNAJA4, DNAJC9, DNM3, DNMT1, DNPH1, DOCK1, DOCK10, DOCK4, DOCK5, DPH6, DPP10, DSCC1, DST, DTL, DTNA, DTWD2, DTX4, DTYMK, DUSP1, DUSP2, DUSP4, DUSP5, DUSP6, DUT, DYNLL1, E2F1, E2F2, E2F7, E2F8, ECE1, ECT2, EEF1B2, EEPD1, EIF3A, EIF5A, ELANE, ELL2, ELMO1, ELP4, EMILIN2, EMP1, EMP3, ENHO, ENTPD1, EPB41L2, EPB41L3, EPS8, EPSTI1, EREG, ERG, ESCO2, ESR1, ETV3, ETV6, EVI5, EXO1, EXOC6B, EXT1, FABP5, FAM107B, FAM111B, FAM13A, FAM20C, FANCA, FANCC, FANCD2, FANCI, FBXL20, FBXO5, FBXW7, FCER1A, FCER1G, FCGR2A, FCGRT, FCHSD2, FCN1, FEN1, FER, FERMT3, FGD4, FGFR1, FGL2, FGR, FHIP1A, FHIT, FKBP4, FLT3, FMN1, FNDC3B, FOS, FOSB, FOSL1, FOSL2, FOXM1, FOXO1, FRY, FTH1, FXN, FYB1, G0S2, GADD45A, GADD45B, GALC, GALNT3, GAPDH, GAS7, GCNT2, GEM, GINS2, GLRX, GLRX5, GLT1D1, GLUL, GMNN, GMPR, GNAI1, GNG2, GNG7, GPAT3, GPHN, GPR183, GPRIN3, GRAMD1B, GRB10, GRK3, GSN, GSTP1, GTSE1, GTSF1, GYPC, H1-0, H1-10, H1-2, H1-3, H1-4, H1-5, H2AC11, H2AC12, H2AC14, H2AC16, H2AC17, H2AC20, H2AC6, H2AX, H2AZ1, H2BC9, H3-3B, H3C10, H3C2, H3C4, H3C7, H3C8, H4C3, HAS1, HAVCR2, HBB, HBEGF, HCK, HCST, HDAC9, HDX, HEBP1, HELLS, HERPUD1, HES4, HIP1, HIVEP3, HJURP, HLA-DPA1, HLA-DPB1, HLA-DQA1, HLA-DQB1, HLA-DRA, HLA-DRB1, HLTF, HMBS, HMGA1, HMGB1, HMGB2, HMGN2, HMGN5, HMMR, HNRNPA2B1, HNRNPAB, HNRNPLL, HRH2, HSP90AA1, HSP90AB1, HSP90B1, HSPA1A, HSPA5, HSPA8, HSPD1, HSPE1, HSPH1, ICAM1, ID2, ID3, IER2, IER3, IFI30, IFI6, IFITM3, IGF2R, IGFBP7, IGSF6, IL10RA, IL1B, IL1RAP, IL7, IL7R, IMMP2L, INCENP, INPP4B, IQCJ-SCHIP1, IQGAP3, IRF1, IRF4, IRF8, ISG15, ISOC2, ITGA9, ITGAL, ITGAX, ITGB2, ITGB7, ITGB8, ITM2C, ITPR2, JAML, JAZF1, JUN, JUNB, KCNE5, KCNK6, KCNQ5, KHDRBS3, KIAA1328, KIAA1958, KIF11, KIF14, KIF15, KIF18B, KIF20B, KIF23, KIF2C, KIF4A, KIFC1, KIT, KLF2, KLF4, KLF6, KNL1, KSR1, KYNU, L3MBTL4, LCP1, LDHA, LDLRAD4, LGALS1, LGALS2, LGALS3, LGMN, LHFPL6, LIG1, LILRB4, LITAF, LMNA, LMNB1, LMO4, LPCAT3, LRIG1, LRMDA, LRRC75A, LRRC8C, LSP1, LST1, LXN, LY86, LYAR, LYN, LYZ, MACC1, MAD2L1, MAFF, MAGI3, MALT1, MAML2, MAMLD1, MAN1A1, MANF, MAP2K1, MAP2K2, MAP3K8, MARCHF1, MARCHF3, MARCKS, MARCKSL1, MAST4, MASTL, MB21D2, MBOAT2, MCL1, MCM10, MCM3, MCM4, MCM5, MCM6, MCM7, MCOLN2, MCTP1, MCTP2, MDFIC, MDM2, MECOM, MED12L, MEF2A, MEF2C, MEIS1, MELK, MGST1, MICAL2, MICOS10, MIF, MINPP1, MKI67, MLLT3, MMS22L, MND1, MNDA, MOB1B, MOB3B, MPC2, MPEG1, MPO, MPP7, MPST, MRPL12, MRPS34, MSR1, MT-CO2, MT-CO3, MT-ND5, MT2A, MTHFD1L, MTSS1, MXD3, MYADM, MYBL2, MYH10, MYO1E, MYO1F, MYOF, NAA38, NAALADL2, NAMPT, NASP, NCALD, NCAM1, NCAPG, NCAPG2, NCAPH, NCS1, NDC1, NDC80, NDUFS5, NEDD4L, NEDD9, NEGR1, NETO2, NFIL3, NFKB1, NFKBIA, NFKBIZ, NHSL1, NIBAN1, NID1, NKG7, NME1, NME4, NOP10, NR4A1, NR4A2, NR4A3, NRG4, NRGN, NUCKS1, NUCLEOLIN, NUF2, NUSAP1, OASL, OAT, ODC1, ORC1, ORC6, OSBPL3, OSM, OTULINL, P2RY14, P2RY6, P2RY8, PA2G4, PAG1, PALD1, PALLD, PALM2AKAP2, PAM, PAPSS2, PARP8, PCBP3, PCED1B, PCLAF, PCNA, PCSK5, PDE3B, PDE4A, PDE4B, PDE4D, PDE7A, PDIA6, PDLIM1, PDLIM5, PDZD8, PEAK1, PECAM1, PFN1, PHGDH, PHLDA2, PHTF1, PIK3AP1, PIK3CD, PIK3R1, PIK3R5, PIP4K2A, PIP5K1B, PITPNC1, PKIB, PKM, PLAC8, PLAGL1, PLAUR, PLCB1, PLCL1, PLD1, PLD4, PLEK, PLIN2, PLK1, PLK2, PLXDC2, PMAIP1, POLA1, POLE, POLE2, POLQ, POLR2L, POU2F2, PPIA, PPIF, PPM1H, PPM1L, PPP1R12B, PPP1R14A, PPP1R16B, PPP2R3A, PRAG1, PRAM1, PRC1, PRDX1, PRDX2, PRELID1, PRIM2, PRKAR2B, PRKCA, PRKCB, PRKCE, PRKDC, PRR11, PRSS57, PRTN3, PSD3, PSTPIP2, PTGS2, PTK2, PTMA, PTMS, PTPRD, PTPRE, PTPRJ, PTPRM, PTTG1, PUDP, QTMAN, RAB11FIP1, RAB31, RAB32, RACGAP1, RAD51, RAD51AP1, RAD51B, RAN, RANBP1, RANBP17, RAP1GAP2, RAPGEF1, RASA3, RASAL2, RASGRP3, RBL1, RBM47, RCAN3, RCSD1, RETN, REXO2, RFX2, RFX3, RFX8, RGCC, RGS1, RGS18, RGS2, RHBDL3, RHEX, RIF1, RIN2, RIPOR3, RNASE2, RNF130, RNF220, RPL22L1, RPS6KA2, RPS6KA5, RRM1, RRM2, RTKN2, RTTN, RUBCNL, RUNX2, RUNX3, S100A10, S100A11, S100A4, S100A6, S100A8, S100A9, S100Z, SAE1, SAMD12, SAMHD1, SAMSN1, SAT1, SBF2, SCPEP1, SDF2L1, SDK2, SEC24D, SEL1L3, SELL, SEMA3C, SEMA4D, SERPINB1, SERPINB8, SERPINB9, SFMBT1, SFMBT2, SGPP1, SH3BGRL3, SH3BP5, SH3RF3, SHCBP1, SIGLEC6, SIPA1L1, SIPA1L2, SKA3, SKI, SLAMF7, SLC12A6, SLC15A4, SLC16A10, SLC1A3, SLC22A15, SLC2A1, SLC2A13, SLC2A3, SLC38A1, SLC39A11, SLC39A8, SLC41A2, SLC43A2, SLC44A1, SLC66A2, SLC7A11, SLC7A5, SLC8A1, SLC9A9, SLCO3A1, SMC1A, SMC2, SMC4, SMIM14, SMYD3, SNCA, SNRPG, SNTB1, SNX25, SOCS3, SOD1, SORL1, SOS1, SOX4, SPC24, SPC25, SPECC1, SPI1, SPIB, SPIRE1, SPNS3, SPRED2, SPSB1, SRGAP3, SRGN, SRM, SSX2IP, ST14, ST18, ST3GAL6, ST8SIA6, STARD9, STAT1, STAT4, STIL, STMN1, STXBP5, SUCLG2, SULF2, SUMF1, SUPT16H, SUPT3H, SVIL, SYNGR1, SYTL3, TACC3, TAF4B, TAFA2, TAMALIN, TANC1, TANC2, TASL, TBC1D12, TBC1D32, TBC1D8, TCF4, TCF7L2, TENT5A, TESC, TEX14, TFDP1, TFPI, TFRC, TGFB1, TGFBI, TGFBR2, THBD, THBS1, TIAM1, TIGAR, TIMP1, TIPARP, TK1, TLE4, TMEM131L, TMEM141, TMEM14B, TMEM14C, TMEM163, TMEM164, TMPO, TMSB10, TMSB4X, TMTC2, TNF, TNFAIP3, TNFAIP8, TNFRSF21, TNFSF13B, TNNI2, TOMM40, TOP2A, TOX, TPI1, TPK1, TPM1, TPM4, TPX2, TRERF1, TRIM24, TROAP, TSC22D3, TSPAN14, TSPOAP1, TST, TTC27, TTC28, TTC7A, TTK, TUBA1A, TUBA1B, TUBA1C, TUBB, TUBB4B, TUBB6, TXNIP, TYMS, TYROBP, UBAC1, UBASH3B, UBE2C, UBE2E2, UBE2S, UGCG, UGGT2, UHRF1, UPP1, UROD, UST, VASP, VCAN, VCL, VDR, VEGFA, VIM, VWDE, WDFY3, WDHD1, WDR49, WDR62, WDR76, WNT2B, WRN, WWC2, WWOX, XKR6, XRCC2, YBX1, ZBTB20, ZCCHC7, ZEB1, ZEB2, ZFP36, ZFP36L1, ZFP36L2, ZFYVE28, ZGRF1, ZHX3, ZMYND8, ZNF331, ZNF367, ZNF438, ZNF503, ZNF704, ZNF804A, ZWINT
Column: 41588_2026_2751_MOESM4_ESM.xlsx-Table_S22_-_DEA_cDCP_Baseline-Supplementary_Table_22_Differential_Gene_Expression_Analysis_-Baseline_MUT_vs_Baseline_WT

Genes (974): ABCA1, ABCB1, ABCC4, ABCC5, ABCG1, ABHD3, ABR, ABTB3, ACSL4, ACSM1, ACSM3, ACTB, ACTG1, ACTN1, ADAM28, ADAMTS3, ADARB1, ADCYAP1, ADGRE2, ADGRE5, AFF2, AFF3, AHCYL2, AHNAK, AHR, AHSP, AIG1, AKAP12, AKAP13, AKAP19, AKR1C3, ALCAM, ALDH1A1, ALDH2, ALOX5, ALOX5AP, AMMECR1, ANGPT1, ANGPT2, ANK1, ANKH, ANKRD6, ANLN, ANP32E, ANTXR2, ANXA1, ANXA2, AOAH, AP1S3, APBA2, APOC1, APOLD1, APP, AREG, ARHGAP10, ARHGAP11A, ARHGAP11B, ARHGAP21, ARHGAP25, ARHGAP26, ARHGAP32, ARHGAP6, ARHGEF12, ARID5B, ARL15, ARL6IP1, ASAP1, ASPM, ATAD2, ATAD5, ATF3, ATF7IP2, ATP10A, ATP10D, ATP11A, ATP2B1, ATP2C1, ATP5IF1, ATP5MC1, ATP5MC3, ATP8B4, AURKB, AUTS2, AVP, AZU1, BAALC, BACE2, BACH2, BARD1, BASP1, BBS9, BCAR3, BCL2, BEX1, BHLHE40, BICC1, BID, BIRC5, BLM, BLVRB, BMP2K, BOLA3, BRCA1, BRCA2, BRIP1, BTG2, BUB1B, C12orf75, C1QBP, CA1, CABLES1, CACNA1D, CACYBP, CALCRL, CALM2, CALN1, CALR, CAMK1D, CAMKMT, CARD11, CARMIL1, CASK, CAST, CAT, CCDC112, CCDC200, CCDC50, CCDC7, CCNB2, CCND3, CCSER1, CCT5, CCT6A, CD44, CD52, CD63, CD69, CD74, CD83, CDC42BPA, CDC45, CDC6, CDCA4, CDCA5, CDCA8, CDK1, CDK15, CDK4, CDKN1C, CDKN2D, CDR2, CDT1, CEBPA, CEBPB, CELF2, CENPE, CENPF, CENPH, CENPK, CENPM, CENPN, CENPP, CENPU, CENPW, CENPX, CEP126, CEP128, CEP152, CHAF1A, CHEK1, CHRM3, CHST11, CIITA, CIP2A, CIT, CITED2, CITED4, CKB, CKS1B, CKS2, CLC, CLEC11A, CLEC12A, CLSPN, CLU, CNKSR3, CNRIP1, COBLL1, COL24A1, COL5A1, COLGALT2, CORO1A, COTL1, CPA3, CPED1, CPPED1, CPQ, CPVL, CRACD, CRADD, CRIM1, CRIP1, CRPPA, CSF1, CSF2RA, CSF2RB, CSF3R, CSKMT, CST3, CST7, CTDSPL, CTNNAL1, CTNNBL1, CTSG, CTSZ, CXCL8, CXCR4, CYBA, CYP7B1, CYTH3, CYTL1, DAAM1, DAB1, DACH1, DAD1, DCLK2, DDI2, DDIT4, DENND1A, DEPTOR, DGKD, DHFR, DHRS3, DIAPH2, DIAPH3, DISC1, DISP1, DLC1, DLG2, DNA2, DNAH14, DNAJA4, DNAJC6, DNAJC9, DNMT1, DNPH1, DOCK10, DOCK3, DOCK4, DOCK5, DPH6, DPP10, DSCC1, DST, DTL, DTWD2, DTYMK, DUSP1, DUT, DYNC2H1, DYNLL1, E2F1, ECE1, EEF1B2, EEPD1, EGR1, EIF3A, EIF5A, ELANE, ELL2, ELMO1, ELOVL6, ELOVL7, ELP4, EMILIN2, EMP3, ENPP2, ENPP3, EPB41L2, EPOR, EPSTI1, EPX, EREG, ERG, ETV3, ETV6, EVI5, EXO1, EXOC6B, EXT1, FABP5, FAM107B, FAM110B, FAM13A, FAM178B, FANCA, FANCC, FANCD2, FANCI, FBXL13, FBXL20, FBXW7, FCER1A, FCER1G, FCGR2A, FCGRT, FCHSD2, FECH, FEN1, FER, FERMT3, FGD4, FHIT, FKBP4, FLT3, FNDC3B, FOS, FOSB, FOSL1, FOSL2, FOXO1, FREM1, FRY, FTH1, FXN, FYB1, GADD45A, GADD45B, GALC, GALNT3, GAPDH, GAS7, GATA1, GATA2, GCNT2, GINS2, GLOD5, GLRX, GLRX5, GLUL, GMNN, GMPR, GNAI1, GNG2, GNG7, GPAT3, GPHN, GPR183, GRAMD1B, GRAP2, GRB10, GRK3, GRK5, GSN, GSTP1, GTSE1, GTSF1, GYPC, H1-0, H1-10, H1-2, H1-3, H1-4, H1-5, H2AC11, H2AC12, H2AC13, H2AC14, H2AC16, H2AC17, H2AC20, H2AC6, H2AX, H2AZ1, H2BC9, H3-3B, H3C10, H3C2, H3C4, H3C8, H4C3, HAVCR2, HBA1, HBA2, HBB, HBD, HBG1, HBG2, HCST, HDAC9, HDC, HDX, HEBP1, HELLS, HERPUD1, HES6, HGF, HIP1, HIVEP3, HLA-DPA1, HLA-DPB1, HLA-DRA, HLA-DRB1, HLTF, HMBS, HMGA1, HMGB1, HMGB2, HMGN2, HMGN5, HNRNPA2B1, HNRNPAB, HNRNPLL, HPGD, HPGDS, HSP90AA1, HSP90AB1, HSP90B1, HSPA1A, HSPA5, HSPA8, HSPD1, HSPE1, HSPH1, ID2, IER2, IER3, IFI6, IFITM3, IGFBP2, IGFBP7, IGLL1, IKZF2, IL1B, IL1RAP, IL33R, IL7, IMMP2L, INHBA, INPP4B, IPCEF1, IQCJ-SCHIP1, IRF1, ISG15, ISOC2, ITGA2B, ITGA9, ITGAX, ITGB2, ITGB8, ITM2C, ITPR2, JAM3, JAZF1, JUN, JUNB, KCNH2, KCNK6, KCNQ5, KCTD1, KEL, KHDRBS3, KIAA0825, KIAA1328, KIAA1958, KIF11, KIF14, KIF15, KIF20B, KIF2C, KIT, KLF6, KLHL13, KNL1, KSR1, L3MBTL4, LAT, LCP1, LDHA, LDLRAD3, LDLRAD4, LGALS1, LIG1, LIN7A, LITAF, LMNA, LMNB1, LMO4, LPCAT3, LRIG1, LRMDA, LRRC75A, LRRC8C, LSP1, LST1, LTBP1, LYAR, LYN, LYZ, MACC1, MAD2L1, MAFF, MAGI3, MAK, MALRD1, MALT1, MAML2, MAN1A1, MANF, MAP2K1, MAP2K2, MAP3K8, MARCHF3, MARCKS, MARCKSL1, MAST4, MASTL, MBOAT2, MCL1, MCM3, MCM4, MCM5, MCM6, MCM7, MCTP1, MCTP2, MDFIC, MDM2, MECOM, MED12L, MEF2A, MEF2C, MEIS1, MELK, MGST1, MICAL2, MICOS10, MIF, MINPP1, MITF, MKI67, MLLT3, MMS22L, MND1, MOB1B, MOB3B, MOK, MPC2, MPO, MPP7, MPST, MRPL12, MRPS34, MS4A2, MS4A3, MS4A4E, MT-CO2, MT-CO3, MT-ND5, MT1X, MT2A, MTCL1, MTHFD1L, MTSS1, MYADM, MYBL2, MYC, MYH10, MYO1D, MYO1E, MYO1F, MZB1, NAA38, NAALADL2, NAMPT, NASP, NAV1, NBEA, NCAPG, NCAPG2, NCAPH, NCS1, NDC1, NDC80, NDFIP2, NDUFS5, NEDD4L, NEDD9, NEGR1, NEK10, NFIA, NFIL3, NFKB1, NFKBIA, NFKBIZ, NHSL1, NIBAN1, NKAIN2, NKG7, NME1, NME4, NMNAT3, NOP10, NPDC1, NPW, NR4A1, NR4A2, NR4A3, NRG4, NRGN, NUCKS1, NUCLEOLIN, NUF2, NUSAP1, OASL, OAT, ODC1, OPHN1, ORC1, ORC6, OSBPL3, OSBPL6, OSM, OTULINL, P2RY14, P2RY8, PA2G4, PAG1, PALLD, PALM2AKAP2, PAM, PARP8, PBX1, PCBP3, PCDH9, PCLAF, PCNA, PCSK5, PDE3A, PDE3B, PDE4B, PDE4D, PDE7A, PDGFD, PDIA6, PDLIM1, PDLIM5, PDZD2, PDZD8, PEAK1, PECAM1, PFN1, PHGDH, PHTF1, PIEZO2, PIK3AP1, PIK3CD, PIK3R1, PIK3R5, PIP4K2A, PIP5K1B, PITPNC1, PKIA, PKM, PLAC8, PLAGL1, PLAUR, PLCB1, PLCB4, PLD1, PLEK, PLIN2, PLXDC2, PMAIP1, POLA1, POLE, POLE2, POLQ, POLR2L, POU2F2, PPIA, PPIF, PPM1H, PPM1L, PPP1R12B, PPP1R16B, PPP1R9A, PPP2R3A, PRC1, PRDX1, PRDX2, PRELID1, PRG2, PRIM2, PRKAR2B, PRKCA, PRKCB, PRKCE, PRKDC, PRKG1, PRKG2, PRKN, PROM1, PRR11, PRR16, PRSS57, PRTN3, PSTPIP2, PTH2R, PTK2, PTMA, PTMS, PTPRD, PTPRE, PTPRM, PTTG1, QTMAN, RAB11FIP1, RAB27B, RAB31, RAB32, RAD51AP1, RAD51B, RAN, RANBP1, RANBP17, RAP1GAP2, RAPGEF1, RAPGEF5, RASA3, RASAL2, RASGRP3, RBL1, RCAN3, RCSD1, REXO2, RFX2, RFX3, RFX8, RGCC, RGS1, RGS16, RGS18, RGS2, RHEX, RIF1, RNASE2, RNF130, RNF220, ROBO1, RPL22L1, RPS6KA5, RRM1, RRM2, RTTN, RUNX2, RUNX3, RYR3, S100A10, S100A11, S100A4, S100A6, SACK1D, SACK1F, SAE1, SAMD12, SAMSN1, SAT1, SBF2, SCD5, SDF2L1, SEC24D, SEL1L3, SELL, SEMA3C, SEMA4D, SERPINB1, SERPINB9, SERPINE2, SFMBT2, SGIP1, SGPP1, SH3BGRL3, SHCBP1, SIPA1L1, SKAP1, SKI, SLC12A6, SLC14A1, SLC15A4, SLC22A15, SLC24A3, SLC2A13, SLC2A3, SLC38A1, SLC39A11, SLC39A8, SLC40A1, SLC43A2, SLC44A1, SLC66A2, SLC7A11, SLC7A5, SLC9A9, SLCO3A1, SMC1A, SMC2, SMC4, SMIM1, SMIM14, SMIM24, SMYD3, SNCA, SNRPG, SNTB1, SNX25, SOD1, SORBS1, SORL1, SOS1, SOX4, SPECC1, SPI1, SPINK2, SPIRE1, SPNS3, SPOCK1, SPRED1, SPRED2, SPSB1, SRGAP3, SRGN, SRM, SSX2IP, ST3GAL6, ST8SIA6, STAT1, STAT4, STIL, STK33, STMN1, STON2, STXBP5, SUCLG2, SULF2, SUMF1, SUPT16H, SUPT3H, SVIL, SYCP2L, SYNGR1, SYTL3, TACC3, TAF4B, TAFA2, TAMALIN, TANC1, TANC2, TBC1D32, TCF4, TCF7L2, TDRD9, TENT5A, TESC, TEX14, TFDP1, TFPI, TFR2, TFRC, TGFB1, TGFBR2, THBS1, THRB, THSD7A, TIAM1, TIMP1, TIMP3, TIPARP, TK1, TLE1, TLE4, TMEM131L, TMEM141, TMEM14B, TMEM14C, TMEM163, TMEM164, TMEM63C, TMOD1, TMPO, TMSB10, TMSB4X, TNFAIP3, TNFAIP8, TNFSF13B, TNIK, TOMM40, TOP2A, TOX, TPI1, TPK1, TPM1, TPM4, TPSAB1, TPSB2, TPST1, TPX2, TRERF1, TRIB2, TRIM2, TRIM24, TSC22D3, TSPAN14, TSPOAP1, TST, TTC27, TTC28, TTC7A, TTK, TTLL7, TTN, TUBA1A, TUBA1B, TUBA1C, TUBB, TUBB4B, TUBB6, TXK, TXNIP, TYMS, TYROBP, UBAC1, UBASH3B, UBE2E2, UBE2S, UGGT2, UPP1, UROD, VASP, VCL, VEGFA, VIM, VWDE, WDFY3, WDHD1, WDR62, WDR76, WRN, WT1, WWC2, WWOX, XKR6, XRCC2, YBX1, ZBTB16, ZBTB20, ZCCHC7, ZEB1, ZEB2, ZFP36, ZFP36L1, ZFP36L2, ZFYVE28, ZGRF1, ZHX3, ZMYND8, ZNF331, ZNF367, ZNF385D, ZNF438, ZNF704, ZNF804A, ZSWIM5, ZWINT
Column: 41588_2026_2751_MOESM4_ESM.xlsx-Table_S22_-_DEA_EBM_Baseline-Supplementary_Table_22_Differential_Gene_Expression_Analysis_-Baseline_MUT_vs_Baseline_WT

Paper: PMC13754601 (part 7 of 19)
